Paper: PMC4225517
Gene lists read by software from the paper's tables and supplementary files (Rummagene). Names were converted to human gene symbols, whatever the organism studied; row order is not kept.

Column: ncomms5392-s1.pdf-5-Unnamed_1
Caption: Supplementary InformationSupplementary Figures 1-4 and Supplementary Tables 1-2
Genes (5): DNAJC10, OR4K1, METTL15, PRG3, NCKAP1

Column: ncomms5392-s1.pdf-6-Unnamed_1
Caption: Supplementary InformationSupplementary Figures 1-4 and Supplementary Tables 1-2
Genes (10): COL5A3, ERAP1, CDC37, YIPF2, ZGLP1, RAVER1, ZFYVE16, EIF3G, OR7D4, ICAM1

Column: ncomms5392-s1.pdf-6-Unnamed_2
Caption: Supplementary InformationSupplementary Figures 1-4 and Supplementary Tables 1-2
Genes (6): ZNF846, FDX2, RDH8, ICAM3, DNMT1, ICAM5
